Paper: PMC5423032
Gene lists read by software from the paper's tables and supplementary files (Rummagene). Names were converted to human gene symbols, whatever the organism studied; row order is not kept.

Column: srep46041-s2.xls-Table_S2-Protein_symbol
Caption: Supplementary Tables
Genes (208): CFHR2, C4BPA, BMAL2, KRT85, C4B, COLEC11, APOC1, APOB, LGALS3BP, IGF1, IGF2, ADGRG2, C9, APOH, TF, C1QB, FGG, COL6A3, KRT10, WNT1, F9, ERICH6, PRSS1, PLTP, KRT86, PF4V1, AGT, CETP, SLC4A1, VNN1, PROS1, ITIH4, CD34, MASP1, C1QC, APOC4, LUM, TFRC, SERPINC1, KRT2, IGLL5, KRTAP2-2, TGFB1, SERPINA5, VWF, PLG, ACAN, ITIH1, GOLGB1, APOC2, SPP2, HLA-A, IL6, LBP, SBSN, ADGRB1, KRTAP4-5, ITIH3, DPEP2, MMRN1, F12, HRG, ABI3BP, C8B, PON1, SELENOP, IGFBP3, APOD, F13A1, KRT31, KRT36, KLKB1, C1RL, C4BPB, SERPINA4, CPN2, CRTAC1, CD5L, KRT5, C1S, SAA1, HABP2, IGFALS, CD44, HPX, CSPG4, CFH, C8G, SHBG, NEB, PTPRJ, DYNC1H1, TNXB, APOA2, KRT1, FN1, EFEMP1, APOE, HBA1, CLU, FLNA, C4A, C1R, HGFAC, HP, MASP2, DCD, CPB2, CFHR5, ZC3H11D, LYVE1, VASN, C7, FGB, HRNR, A2M, CLEC3B, JCHAIN, KNG1, NADSYN1, C5, ALB, APOA4, TRAIP, PYM1, HBB, DEFA1, QSOX1, HSPA8, APOA1, AHSG, HPR, KRT14, SERPIND1, KRT33B, TUBA1A, PGLYRP2, KRT82, APOL1, CASS4, SAA4, FBLN1, USP9Y, NRP1, ACTA1, RBP4, CAMP, ACTB, HLA-C, CFB, CTNNA2, KRT9, CUTA, CFHR1, SERPINF2, GSN, APOF, TMEM41A, CP, ADAMTS13, MOAP1, NUP85, APCS, PIGR, ADIPOQ, LRP1, CPN1, F2, ADGRF5, SERPINA1, KRT83, PLXDC2, THBS1, C1QA, LPA, H4C1, VTN, GC, CD14, SERPINA3, MEGF9, C8A, GP1BA, C6, TIMP2, CTSS, MTERF3, ITGB3, MMP2, ITGB1, KRT16, FETUB, CIT, H2AZ2, SERPING1, ADAMTSL1, ORM2, FCN3, AMBP, TTR, SLC2A1, ITIH2, SERPINF1, PPBP, PI16, ECM1, C3, APOC3
